Paper: PMC5789085
Source: Rummagene, which extracts columns of genes from supplementary tables. Genes are given as human symbols even where the study used another organism, and not in the table's order.

Column: 41525_2018_43_MOESM4_ESM.xlsx-MHO_allDEresults-Gene; 41525_2018_43_MOESM2_ESM.xlsx-lightpinkMM_GS-Gene
Caption: ribosomal protein genes (Fig. 1). The full DE results are reported in Supplementary Table **T3**  Supplemental Material T3
Genes (69): RPS27, ZNF675, DPY19L4, MRPS31, ZNF382, ELK4, SYNJ2BP, BRMS1L, TMEM267, HOOK1, ZNF280B, IQCB1, ZBTB10, CALCOCO1, LYRM7, COMMD6, RPS29, CASD1, AGL, ZNF573, TUBE1, ZNF681, RPL38, RABL3, RPS27A, FASTKD2, PPIH, ZNF470, ANKRD40, ZNF383, RPS17, TSEN15, CHCHD7, NACA, ZNF260, DTD2, RPL7, MRPL45, RPL30, GORAB, RPL37, PEX3, KLHL20, RABGGTB, ZNHIT3, ERCC8, ICE2, RPL37A, RPL24, MEAF6, RBMX, RPL36A, DNAJC24, LSM5, DNAJC16, ZNF709, RPL34, RPL26, RPS13, RPL41, ZNF480, RPL31, TMA16, RPL35A, TSC22D3, RPS24, RPS25, RPL9, CFAP68

Column: 41525_2018_43_MOESM1_ESM.docx-2-Lightpink_Module_Gene
Caption: network for the WGCNA, are described below in the methods section and in the **Supplementary Material S1**  Supplemental Material S1
Genes (21): RPS27, LSM5, RPS24, RPS13, RPS25, RPL26, RPL30, RPL31, RPS17, RPL38, RPL34, RPL35A, RPL41, ZNHIT3, RPL24, RPL9, COMMD6, RPS29, RPL37, RPL36A, RPS27A
